Paper: PMC8080317
Gene lists read by software from the paper's tables and supplementary files (Rummagene). Names were converted to human gene symbols, whatever the organism studied; row order is not kept.

Column: 12876_2021_Article_1705.nxml--Marker
Caption: mRNA marker expression levels from the qRT-PCR analysis of tumour and non-tumour tissue (Table **4**)  Comparison of marker expression levels in non-tumour and tumour tissue for IHC and mRNAKi67PCNADAXXCD24CD44CD31MENALamininECADPCADCDX2CD14
Genes (18): CD14, CD24, CD44, CDH1, CDH3, CDX2, DAXX, ENAH, ENO2, KRT13, KRT7, NCAM1, PCNA, PDX1, PECAM1, PTPRC, SYP, TP53

Column: 12876_2021_Article_1705.nxml--Markers_whose_PCR_expression_between_non-tumour_and_tumour_did_not_correlate_with_IHC
Genes (10): CD14, CD24, CD44, CDH1, CDH3, CDX2, DAXX, ENAH, PCNA, PECAM1
